Paper: PMC11160601
Gene lists read by software from the paper's tables and supplementary files (Rummagene). Names were converted to human gene symbols, whatever the organism studied; row order is not kept.

Column: nihpp-2024.05.28.596301v1.nxml-Table_1-Selectively_Expressed_Cell_Marker_Transcripts
Genes (23): APOC1, C1QB, CD14, CD163, CD3D, CD4, CD68, CD8A, CLEC4C, CPVL, CSF1R, CX3CR1, FOXP3, FUT4, GZMA, IL7R, LILRA1, LILRA5, LYZ, NKG7, SCT, TBX21, TIGIT

Column: nihpp-2024.05.28.596301v1.nxml-Table_1-Unnamed_2
Genes (22): ACSL1, CD19, CD24, CD34, CD40, CD79A, COL3A1, COL4A1, EMP1, EPAS1, FDCSP, HBA1, HBB, HBG2, JCHAIN, LAMP5, LILRA4, LRRC26, LTA4H, MS4A1, PECAM1, RNASE1
